Paper: PMC10275585
Source: Rummagene, which extracts columns of genes from supplementary tables. Genes are given as human symbols even where the study used another organism, and not in the table's order.

Column: sciadv.adf3120_sm.pdf-9-Genes
Caption: Supplementary Materials and MethodsFigs. S1 to S5Tables S1 to S23References  Click here for additional data file
Genes (46): ARIH1, CAMK4, CD5, CD52, CD69, CD7, DUSP1, FOS, FOSB, GATA3, HSPB1, IFITM1, IKZF2, JUN, JUNB, KLF6, LEF1, LIME1, MCL1, NR4A1, OGT, PPP1R15A, PPP1R15B, PPP2R5C, RBL2, RGS1, RHOH, RIPOR2, RPL13, RPL13A, RPL21, RPL3, RPL30, RPL31, RPL32, RPL34, RPS12, RPS15A, RPS24, RPS27, SOX4, STK17A, TCF7, TOB1, ZFP36L2, ZNF683

Column: sciadv.adf3120_sm.pdf-10-RPL27A
Caption: Supplementary Materials and MethodsFigs. S1 to S5Tables S1 to S23References  Click here for additional data file
Genes (24): ARL4C, CCL5, CD247, CREM, CST7, DNAJB1, FYN, GZMK, GZMM, KLRB1, LITAF, MT2A, NFKBIZ, NINJ1, NKG7, RNF19A, RPL36A, RPLP1, RPS2, RPS29, RPS8, SLC7A5, TNFRSF1B, ZBTB16

Column: sciadv.adf3120_sm.pdf-13-ITGAD
Caption: Supplementary Materials and MethodsFigs. S1 to S5Tables S1 to S23References  Click here for additional data file
Genes (34): ADAM19, AREG, CBLB, CCNA2, CDK1, CMC1, CSRNP1, CXCR4, DDIT4, DDX3Y, DUSP1, DUSP2, ELL2, FOSB, FYN, GZMM, HSPD1, IFITM2, IL7R, KLRD1, MAP3K8, MSL2, NR4A2, PIK3IP1, RBM38, REL, RGCC, SOX4, TCF7, TNFAIP3, TSC22D3, TSPYL2, YPEL5, ZNF331

Column: sciadv.adf3120_sm.pdf-14-CENPM
Caption: Supplementary Materials and MethodsFigs. S1 to S5Tables S1 to S23References  Click here for additional data file
Genes (35): ASPM, ATAD2, BTG1, C1QBP, CASP8, CKAP5, DNAJB1, FABP5, FAM111A, FOS, GADD45B, HELZ, HSP90AB1, IFITM2, KIF22, KLF2, KNL1, LEPROTL1, MKNK2, NCAPH, NFKB1, NME1, NUSAP1, PCLAF, PIM3, PNRC1, PRDX3, RPS4Y1, SETX, SMC2, SRA1, TFRC, TOP2A, TUBA1B, UBE2C

Column: sciadv.adf3120_sm.pdf-15-RUNX3
Caption: Supplementary Materials and MethodsFigs. S1 to S5Tables S1 to S23References  Click here for additional data file
Genes (38): ADGRE5, BHLHE40, BTG2, CENPF, FOS, GAPDH, GNPTAB, GPRIN3, H1-5, H2AZ1, HSP90AA1, HSPA4, HSPE1, HUWE1, IL2RB, ITGA4, KLF2, NPM1, PGAM1, PNRC1, PPP1R15A, PRNP, PTPN22, RAN, RANBP1, RFC1, RPLP0, SRPRA, TIMP1, TK1, TPI1, TPX2, TUBB, TUBB4B, TXN, USP1, YBX1, ZFP36L2

Column: sciadv.adf3120_sm.pdf-16-RRM2
Caption: Supplementary Materials and MethodsFigs. S1 to S5Tables S1 to S23References  Click here for additional data file
Genes (37): ADGRE5, ANTXR2, ATP2B4, BTG2, C12orf57, CCL5, CCND2, CCT6A, CD69, CD81, CHD1, DPP4, DUT, GPRIN3, H1-10, HSPA8, HSPE1, IDI1, IFITM1, JUND, LDHA, LITAF, MIF, NIBAN1, PDE4D, PPIA, PPP1R15A, PRELID1, PRKDC, RPS2, RRM2, RSRP1, SMAP2, SYNE2, TYMS, UBE2S, ZFP36L1

Column: sciadv.adf3120_sm.pdf-17-SIVA1
Caption: Supplementary Materials and MethodsFigs. S1 to S5Tables S1 to S23References  Click here for additional data file
Genes (39): ATP2B4, ATP5MC3, CACYBP, CCNL1, CCT2, CCT5, CLU, CUTA, DYNC1H1, EIF4A1, EIF4B, GLG1, HNRNPL, ISG20, ITGB1, JUND, KDSR, MACF1, NDUFAB1, NHP2, NIBAN1, NME2, NUDT1, PCLAF, PEBP1, PRDX1, PRF1, PRKDC, RHOH, SMC1A, SMC3, STIP1, TGFB1, TRERF1, TSPO, TUBA1A, TUBA1C, TYMS, VAMP2

Column: sciadv.adf3120_sm.pdf-18-CCNL1
Caption: Supplementary Materials and MethodsFigs. S1 to S5Tables S1 to S23References  Click here for additional data file
Genes (40): ATP2B4, CCT7, CHD4, CLU, CST7, CYCS, DSTN, DUT, EIF3E, EIF4B, EIF5, EIF5A, ENO1, GBP5, GLUL, H1-2, H1-3, H2AX, HLA-DQA2, HNRNPAB, IKZF2, LITAF, LMNB1, MACF1, MAL, MCM7, MYO1F, NOP53, PGD, PRF1, PRMT2, PTPN7, RHOH, RPS26, SLC38A1, SMAP2, SMC1A, SQOR, TNFRSF1B, TRERF1

Column: sciadv.adf3120_sm.pdf-19-CIRBP
Caption: Supplementary Materials and MethodsFigs. S1 to S5Tables S1 to S23References  Click here for additional data file
Genes (34): BCLAF1, BRD2, CCT4, CD164, CD63, CIRBP, CST7, DIAPH1, DOCK8, ELF1, ESYT1, H1-3, HLA-DMA, HNRNPA0, ISG15, JUN, KLF6, KTN1, LMNB1, MKI67, NUDT1, PDIA6, RESF1, SLC25A5, SNRPG, SPTBN1, STK17A, TAGLN2, TGFB1, TMPO, TNFRSF1B, TUBB4B, ZC3HAV1, ZFP36

Column: sciadv.adf3120_sm.pdf-20-BRD2
Caption: Supplementary Materials and MethodsFigs. S1 to S5Tables S1 to S23References  Click here for additional data file
Genes (33): ACTG1, BATF, BCLAF1, CD37, CD82, CD96, CDC25B, EIF3L, EIF5, ELF1, ETS1, GPX4, H1-2, H1-4, HCST, HLA-DQB1, HMGB2, MKI67, NFKBIA, PIM2, PNISR, PPA1, RNF149, RPL23, RPN2, SHISA5, SLC2A3, SRRM2, SRSF5, STK17A, TCP1, TNFSF10, ZFP36

Column: sciadv.adf3120_sm.pdf-21-CD82
Caption: Supplementary Materials and MethodsFigs. S1 to S5Tables S1 to S23References  Click here for additional data file
Genes (41): ACTR2, AKAP13, ARGLU1, BCLAF1, CANX, CD82, DDX17, DDX3X, ETS1, FURIN, GYPC, GZMA, H1-3, HCST, HLA-DMA, HLA-DQB1, HOPX, IQGAP2, LBR, LCP2, MCL1, MKI67, MRPS15, NFKBIA, NOSIP, NUCLEOLIN, PA2G4, PRKCH, PSAP, RPL23, SMC4, SNRPE, SRSF5, STK17A, STMN1, SURF4, TAPBP, TMPO, TNFSF10, TPST2, UCP2

Column: sciadv.adf3120_sm.pdf-22-XBP1
Caption: Supplementary Materials and MethodsFigs. S1 to S5Tables S1 to S23References  Click here for additional data file
Genes (36): ACTN4, ARGLU1, ATP6V0C, BST2, BZW1, CALM2, CCT3, COMMD6, CTSW, DDOST, DDX17, EIF3G, FUS, GBP2, GYPC, H1-4, H4C3, HCST, HMGB2, HNRNPDL, IFI16, LGALS3, NFKBIA, PDCD5, PNISR, RBM39, RPN1, SARAF, SELL, SELPLG, SH3BP1, SLC2A3, SPN, SRSF7, STAT1, TNFSF10

Column: sciadv.adf3120_sm.pdf-23-CCND2
Caption: Supplementary Materials and MethodsFigs. S1 to S5Tables S1 to S23References  Click here for additional data file
Genes (38): BANF1, BAX, C12orf75, CARHSP1, CKLF, CLEC2D, DEK, DNAJA1, GBP2, GZMA, GZMB, H2AZ2, H4C3, HLA-DPB1, HOPX, HSPA5, IER2, JAK1, LAT, MANF, MCL1, MRPL37, NUCB1, NUCKS1, PPP1R18, PTGES3, RPS17, RPS20, SARAF, SF1, SF3B1, SFPQ, SH3BP5, SRSF7, SRSF9, TAP1, TLN1, TUBA4A

Column: sciadv.adf3120_sm.pdf-24-HLA-DPA1
Caption: Supplementary Materials and MethodsFigs. S1 to S5Tables S1 to S23References  Click here for additional data file
Genes (33): ACTB, AHNAK, ARL6IP1, BST2, CD52, CD53, COX5A, CRIP1, CTSD, EIF3F, FLNA, FUT7, GZMB, HLA-DPA1, HLA-DPB1, HMGA1, HNRNPF, IER2, IQGAP1, ITGB7, JPT1, NHERF1, P4HB, PDIA3, PGAM1, RNASEK, RPL27A, RPL38, SEC61B, SIVA1, TUBA1B, TUBA4A, VDAC1

Column: sciadv.adf3120_sm.pdf-25-FLNA
Caption: Supplementary Materials and MethodsFigs. S1 to S5Tables S1 to S23References  Click here for additional data file
Genes (28): AHNAK, ALOX5AP, ARL6IP5, CCT8, CTSC, EEF1B2, EIF3A, FLNA, FTL, H2AZ1, HLA-DRA, HLA-DRB5, ITGB2, JUNB, LTB, LY6E, NKG7, PHB1, RAD21, RPL36A, RPS29, SNRPD1, SRGN, SSRP1, STOML2, TMBIM6, TOMM22, TUBB

Column: sciadv.adf3120_sm.pdf-26-MT-ATP8
Caption: Supplementary Materials and MethodsFigs. S1 to S5Tables S1 to S23References  Click here for additional data file
Genes (31): ACTR3, ALOX5AP, ATP5F1B, BIRC5, CD3G, DDX5, EMP3, EZR, GPI, H2AZ1, HLA-DRB1, HLA-DRB5, HMGN2, HNRNPD, HSP90B1, IL32, LGALS1, MSN, MT-ND6, NKG7, NPM1, PFDN5, PTMA, RNF213, RPL31, RPL36A, RPS11, S100A11, SLC25A6, TMBIM6, TUBA1B

Column: sciadv.adf3120_sm.pdf-27-ARL6IP5
Caption: Supplementary Materials and MethodsFigs. S1 to S5Tables S1 to S23References  Click here for additional data file
Genes (30): BTF3, CALR, CD3D, CHCHD2, COTL1, DDX5, FKBP1A, HLA-E, HMGN2, HNRNPU, IL2RG, IL32, ITGB2, LIMD2, LMNB1, MICOS10, MT-ATP8, MT-ND3, MT-ND4, MT-ND6, MYH9, NKG7, PFN1, PRRC2C, RPL22, RPL27, RPL37A, RPL7, S100A4, S100A6

Column: sciadv.adf3120_sm.pdf-28-RPL27
Caption: Supplementary Materials and MethodsFigs. S1 to S5Tables S1 to S23References  Click here for additional data file
Genes (24): EEF1G, EEF2, HMGB1, LCP1, MT-ND1, MT-ND4L, MT-ND5, PABPC1, PKM, RPL10A, RPL12, RPL13A, RPL24, RPL34, RPL35A, RPL36, RPL37, RPL39, RPL4, RPL5, RPL9, RPS2, RPS21, SET

Column: sciadv.adf3120_sm.pdf-29-MTRNR2L12
Caption: Supplementary Materials and MethodsFigs. S1 to S5Tables S1 to S23References  Click here for additional data file
Genes (35): CD74, CYC1, EEF1G, EEF2, GTF3A, HNRNPA1, LCP1, MT-ATP6, MT-CO2, MT-CYB, MT-ND1, MT-ND5, MYL12A, NACA, PTPRC, RPL18A, RPL21, RPL23A, RPL29, RPL35A, RPL37, RPL37A, RPL5, RPL9, RPLP2, RPS13, RPS14, RPS16, RPS24, RPS25, RPS27, RPS28, RPS5, UBA52, ZNF706

Column: sciadv.adf3120_sm.pdf-30-MT-CO3
Caption: Supplementary Materials and MethodsFigs. S1 to S5Tables S1 to S23References  Click here for additional data file
Genes (37): CD74, EEF1A1, EIF1, LSM5, MT-ATP6, MT-CO1, MT-CO2, MT-CO3, RAC2, RPL10, RPL11, RPL13, RPL18, RPL19, RPL21, RPL26, RPL29, RPL3, RPL30, RPL32, RPL6, RPLP2, RPS12, RPS13, RPS14, RPS18, RPS23, RPS24, RPS25, RPS27A, RPS28, RPS3A, RPS4X, RPS6, RPS7, RPS8, S100A11

Column: sciadv.adf3120_sm.pdf-31-FTH1
Caption: Supplementary Materials and MethodsFigs. S1 to S5Tables S1 to S23References  Click here for additional data file
Genes (35): B2M, DDX39A, EEF1A1, EIF1, HLA-B, MRPS34, PPA1, RACK1, RPL10, RPL11, RPL13, RPL14, RPL15, RPL17, RPL26, RPL28, RPL3, RPL30, RPL32, RPL41, RPL6, RPL7A, RPL8, RPLP1, RPS12, RPS15A, RPS27A, RPS3, RPS3A, RPS6, RPS9, RPSA, SH3BGRL3, TOMM6, TUFM

Column: sciadv.adf3120_sm.pdf-32-RPS7
Caption: Supplementary Materials and MethodsFigs. S1 to S5Tables S1 to S23References  Click here for additional data file
Genes (36): ACTB, C12orf75, EEF1A1, EIF1, FAU, H3-3B, H4C3, HLA-C, MT-CO1, MT-ND4L, MT-ND5, PPIB, PTMA, PTTG1, RPL10, RPL12, RPL13, RPL17, RPL18, RPL19, RPL3, RPL30, RPL32, RPL6, RPLP0, RPS12, RPS15A, RPS18, RPS23, RPS27A, RPS4X, RPS8, SDF2L1, SNRPB, TPT1, VIM

Column: sciadv.adf3120_sm.pdf-33-GM1
Caption: Supplementary Materials and MethodsFigs. S1 to S5Tables S1 to S23References  Click here for additional data file
Genes (57): ADGRE5, AREG, ATP6V0C, BTG1, BZW1, C12orf57, CHD1, CIRBP, CMC1, CSRNP1, CUTA, CXCR4, CYCS, DDIT4, DDX3Y, DDX5, DNAJA1, DNAJB1, DUSP1, DUSP2, EIF1, EIF4B, EIF5, ELL2, EZR, FOSB, FUS, FYN, GADD45B, GYPC, H3-3B, HNRNPA0, HNRNPDL, IDI1, IL7R, ITGA4, ITGAD, KLRD1, LEPROTL1, MAP3K8, MSL2, NFKB1, NFKBIA, NOP53, NR4A2, PABPC1, PIK3IP1, PIM3, PNRC1, RBM38, REL, RGCC, SARAF, SF1, SOX4, SRSF7, STK17A

Column: sciadv.adf3120_sm.pdf-33-GM2
Caption: Supplementary Materials and MethodsFigs. S1 to S5Tables S1 to S23References  Click here for additional data file
Genes (57): ARL6IP1, ASPM, ATAD2, BIRC5, CALM2, CARHSP1, CCNA2, CDK1, CENPF, CENPM, CKAP5, CRIP1, DDX39A, DEK, DUT, FAM111A, H1-2, H1-3, H1-4, H1-5, H2AX, H2AZ1, H2AZ2, H4C3, HMGB1, HMGB2, HMGN2, KIF22, KNL1, LBR, LMNB1, LSM5, MCM7, MKI67, NCAPH, NUCKS1, NUDT1, NUSAP1, PCLAF, PRKDC, PTMA, PTTG1, RAD21, RFC1, RRM2, SIVA1, SMC1A, SMC2, SMC3, SMC4, SSRP1, STMN1, TK1, TMPO, TOP2A, TPX2, TUBA1B

Column: sciadv.adf3120_sm.pdf-33-GM3
Caption: Supplementary Materials and MethodsFigs. S1 to S5Tables S1 to S23References  Click here for additional data file
Genes (58): EEF1B2, EEF1G, EIF3G, FAU, NACA, PFDN5, RACK1, RPL10A, RPL11, RPL12, RPL13, RPL13A, RPL14, RPL17, RPL18A, RPL19, RPL21, RPL23, RPL23A, RPL24, RPL26, RPL27, RPL27A, RPL28, RPL29, RPL3, RPL30, RPL31, RPL32, RPL34, RPL35A, RPL36, RPL36A, RPL37, RPL37A, RPL38, RPL4, RPL41, RPL7A, RPL8, RPL9, RPLP0, RPLP2, RPS11, RPS12, RPS15A, RPS16, RPS17, RPS18, RPS20, RPS21, RPS23, RPS25, RPS27, RPS27A, RPS29, RPS3, RPS4X

Column: sciadv.adf3120_sm.pdf-33-GM4
Caption: Supplementary Materials and MethodsFigs. S1 to S5Tables S1 to S23References  Click here for additional data file
Genes (57): ACTN4, ACTR2, ADAM19, AHNAK, AKAP13, ANTXR2, ATP2B4, BATF, BHLHE40, CASP8, CBLB, CCL5, CD63, CD82, CD96, CKLF, CLEC2D, CST7, CTSD, CTSW, DDX17, ESYT1, FURIN, GBP2, GBP5, GLG1, GNPTAB, GZMB, HELZ, IFI16, IKZF2, IL2RB, IQGAP1, IQGAP2, ITGB1, ITGB2, LCP1, LCP2, MSN, MYO1F, NIBAN1, NKG7, NUCB1, PRF1, PRNP, PRRC2C, PTPN22, PTPRC, RESF1, RNF213, SETX, SLC38A1, SPN, STAT1, SYNE2, TAPBP, TNFSF10

Column: sciadv.adf3120_sm.pdf-33-GM5
Caption: Supplementary Materials and MethodsFigs. S1 to S5Tables S1 to S23References  Click here for additional data file
Genes (54): ACTB, ACTG1, ACTR3, ALOX5AP, ARL6IP5, B2M, BAX, BST2, CD164, CD53, CD74, CDC25B, CLU, CTSC, DPP4, DSTN, EMP3, FUT7, GLUL, GZMA, HLA-DMA, HLA-DPA1, HLA-DPB1, HLA-DQA2, HLA-DQB1, HLA-DRA, HLA-DRB1, HLA-DRB5, HOPX, IL32, ITGB7, JPT1, KDSR, LGALS1, LGALS3, LY6E, MYL12A, NHERF1, PPP1R18, RAC2, RNASEK, S100A11, S100A4, S100A6, SELL, SELPLG, SH3BGRL3, SH3BP1, SH3BP5, TAP1, TIMP1, TMBIM6, TSPO, VIM

Column: sciadv.adf3120_sm.pdf-33-GM6
Caption: Supplementary Materials and MethodsFigs. S1 to S5Tables S1 to S23References  Click here for additional data file
Genes (45): C1QBP, CCT2, CCT4, CCT8, CD81, EIF4A1, EIF5A, ETS1, FTH1, GPX4, GTF3A, H1-10, HMGA1, HNRNPAB, HNRNPD, HNRNPL, HNRNPU, HSP90AB1, HSP90B1, HSPA5, HSPD1, HSPE1, JUND, KLF2, MKNK2, NPM1, NUCLEOLIN, PEBP1, PTGES3, RPS2, RPS4Y1, SET, SFPQ, SLC25A5, SMAP2, SRRM2, SRSF9, TAGLN2, TGFB1, TOMM22, TOMM6, TUFM, UBE2S, VDAC1, YBX1

Column: sciadv.adf3120_sm.pdf-33-GM7
Caption: Supplementary Materials and MethodsFigs. S1 to S5Tables S1 to S23References  Click here for additional data file
Genes (42): BANF1, CACYBP, CCT3, CCT5, CCT6A, CCT7, CHCHD2, COX5A, CYC1, ENO1, FABP5, GAPDH, HSP90AA1, HSPA4, HSPA8, MICOS10, MIF, MRPL37, MRPS15, MRPS34, NHP2, NME1, NME2, PA2G4, PDCD5, PHB1, PKM, PRELID1, PTPN7, RAN, RANBP1, RPS26, SNRPB, SNRPD1, SNRPE, SNRPG, SQOR, SRA1, STIP1, STOML2, TCP1, TPI1

Column: sciadv.adf3120_sm.pdf-33-GM8
Caption: Supplementary Materials and MethodsFigs. S1 to S5Tables S1 to S23References  Click here for additional data file
Genes (39): ARGLU1, BCLAF1, BRD2, BTG2, CCNL1, CD37, CD69, DDX3X, ELF1, FOS, GZMM, HCST, HLA-E, IER2, IFITM1, IFITM2, JAK1, JUN, JUNB, KLF6, LITAF, MCL1, NOSIP, PDE4D, PNISR, PPP1R15A, PRKCH, PRMT2, RBM39, RHOH, RSRP1, SF3B1, SLC2A3, SRGN, SRSF5, VAMP2, ZC3HAV1, ZFP36, ZFP36L1

Column: sciadv.adf3120_sm.pdf-33-GM9
Caption: Supplementary Materials and MethodsFigs. S1 to S5Tables S1 to S23References  Click here for additional data file
Genes (34): ATP5F1B, ATP5MC3, C12orf75, CALR, CANX, CCND2, COTL1, DDOST, FKBP1A, FTL, GPI, HNRNPF, LDHA, MANF, NDUFAB1, P4HB, PDIA3, PDIA6, PFN1, PGAM1, PGD, PPA1, PPIA, PPIB, PRDX1, PRDX3, RPN1, RPN2, SDF2L1, SEC61B, SRPRA, SURF4, TXN, ZNF706

Column: sciadv.adf3120_sm.pdf-33-GM10
Caption: Supplementary Materials and MethodsFigs. S1 to S5Tables S1 to S23References  Click here for additional data file
Genes (28): CHD4, DIAPH1, DOCK8, DYNC1H1, EIF3A, FLNA, GPRIN3, HUWE1, KTN1, MACF1, MT-ATP6, MT-ATP8, MT-CO1, MT-CO2, MT-CO3, MT-CYB, MT-ND1, MT-ND3, MT-ND4, MT-ND4L, MT-ND5, MT-ND6, MYH9, RUNX3, SPTBN1, TFRC, TLN1, TNFRSF1B

Column: sciadv.adf3120_sm.pdf-33-GM11
Caption: Supplementary Materials and MethodsFigs. S1 to S5Tables S1 to S23References  Click here for additional data file
Genes (24): BTF3, COMMD6, EEF1A1, EEF2, EIF3E, EIF3F, EIF3L, HNRNPA1, RPL10, RPL15, RPL18, RPL22, RPL39, RPL5, RPL6, RPL7, RPLP1, RPS13, RPS14, RPS24, RPS28, RPS3A, RPS7, SLC25A6

Column: sciadv.adf3120_sm.pdf-33-GM12
Caption: Supplementary Materials and MethodsFigs. S1 to S5Tables S1 to S23References  Click here for additional data file
Genes (19): CD3D, CD3G, CD52, HLA-B, HLA-C, IL2RG, ISG15, ISG20, LAT, LIMD2, LTB, MAL, PIM2, PSAP, RNF149, SHISA5, TPST2, UCP2, XBP1

Column: sciadv.adf3120_sm.pdf-42-CD3
Caption: Supplementary Materials and MethodsFigs. S1 to S5Tables S1 to S23References  Click here for additional data file
Genes (11): CCR5, CD19, CD27, CD33, CD69, CXCR3, CXCR6, FAS, FUT4, LAMP1, PTPRC

Column: sciadv.adf3120_sm.pdf-43-PMID_34861191
Caption: Supplementary Materials and MethodsFigs. S1 to S5Tables S1 to S23References  Click here for additional data file
Genes (26): AFAP1L2, AHI1, CCL3, CCL4, CD9, CDK6, CSF1, CTSW, DUSP4, GNLY, GZMB, HAVCR2, ID3, IL2RA, KLRB1, KLRC1, KLRD1, NDFIP2, PHLDA1, PLS3, RBPJ, RGS16, SOX4, SQLE, SRGAP3, TNFRSF18

Column: sciadv.adf3120_sm.pdf-43-PMID_35113651
Caption: Supplementary Materials and MethodsFigs. S1 to S5Tables S1 to S23References  Click here for additional data file
Genes (39): ACP5, ADGRG1, ADI1, AHI1, BACC1, BATF, CCDC50, CD4, CORO1B, CTSB, CXCL13, CXCR6, DUSP4, ELMO1, ENTPD1, ETV7, GALM, HMOX1, IFNG, IGFLR1, ITGAL, LAG3, LBH, LIMS1, MAF, MAL, MIS18BP1, MYL6B, NMB, PCED1B, PDCD1, PPT1, SECISBP2L, SLA, STING1, TIGIT, TNFRSF18, TOX, YPEL2

Column: sciadv.adf3120_sm.pdf-43-PMID_35113651_1
Caption: Supplementary Materials and MethodsFigs. S1 to S5Tables S1 to S23References  Click here for additional data file
Genes (42): ABI3, ACP5, ADGRG1, ASB2, ATP10D, CARS1, CCL4, CD70, CD8A, CD8B, CD9, CLIC3, CTSW, CXCL13, CXCR6, ENTPD1, GALNT2, GPR25, GPR68, GZMB, HLA-DMA, HLA-DRB5, HMOX1, HTRA1, ITGB7, KIR2DL4, LAG3, LAYN, LRRN3, NDFIP2, NKG7, NSMCE1, PCED1B, PDCD1, PLEKHF1, PLPP1, PRF1, PTMS, PTPRCAP, SLC1A4, TIGIT, TOX

Column: sciadv.adf3120_sm.pdf-44-CLN6
Caption: Supplementary Materials and MethodsFigs. S1 to S5Tables S1 to S23References  Click here for additional data file
Genes (48): COG2, COL5A1, COPB2, CTH, CXCR4, CYB5A, DCN, DDIT4, DEPDC1, DLD, DPYSL4, DSC2, ECD, EFNA3, EGFR, EGLN3, ELF3, ENO1, ENO2, ERO1A, EXT1, EXT2, FAM162A, FBP2, FKBP4, FUT8, G6PD, GAL3ST1, GALE, GALK1, GALK2, GAPDHS, GCLC, GFPT1, GFUS, GLCE, GLRX, GMPPA, GMPPB, GNE, GNPDA1, GOT1, GOT2, GPC1, GPC3, GPC4, GPR87, GUSB

Column: sciadv.adf3120_sm.pdf-44-COX15
Caption: Supplementary Materials and MethodsFigs. S1 to S5Tables S1 to S23References  Click here for additional data file
Genes (48): COX17, COX4I1, COX5A, COX5B, COX6A1, COX6B1, COX6C, COX7A2, COX7A2L, COX7B, COX7C, COX8A, CPT1A, CS, CYB5A, CYB5R3, CYC1, CYCS, DECR1, DLAT, DLD, DLST, ECH1, ECHS1, ECI1, ETFA, ETFB, ETFDH, FDX1, FH, FXN, GLUD1, GOT2, GPI, GPX4, GRPEL1, HADHA, HADHB, HCCS, HSD17B10, HSPA9, HTRA2, IDH1, IDH2, IDH3A, IDH3B, IDH3G, IMMT

Column: sciadv.adf3120_sm.pdf-44-SYTL3
Caption: Supplementary Materials and MethodsFigs. S1 to S5Tables S1 to S23References  Click here for additional data file
Genes (47): ACTA2, ALOX5AP, ARHGAP9, CALHM2, CAPG, CASP1, CD27, CD2BP2, COMMD8, ERN1, GATA3, GNPTAB, GOLGA8B, GZMA, HDLBP, HLA-DPB1, HLA-DRB1, ID2, IGFLR1, IL2RB, ITGAE, MAST4, MCM5, MPST, MRPL16, MYO1G, NCF4, NEK1, NELL2, PHPT1, PLEKHA1, PLEKHO1, PLSCR1, PPM1M, RHOC, SASH3, SH3BP1, SLA2, SLF1, SMC4, SP140, STAM, TESPA1, TNFRSF1A, TNFSF10, TRIM21, TSEN54

Column: sciadv.adf3120_sm.pdf-45-GYS1
Caption: Supplementary Materials and MethodsFigs. S1 to S5Tables S1 to S23References  Click here for additional data file
Genes (48): GYS2, HAX1, HDLBP, HK2, HMMR, HOMER1, HS2ST1, HS6ST2, HSPA5, IDH1, IDUA, IER3, IGFBP3, IL13RA1, IRS2, ISG20, KDELR3, KIF20A, KIF2A, LCT, LDHA, LDHC, LHPP, LHX9, MDH1, MDH2, ME1, ME2, MED24, MERTK, MET, MIF, MIOX, MPI, MXI1, NANP, NASP, NDST3, NDUFV3, NOL3, NSDHL, NT5E, P4HA1, P4HA2, PAM, PAXIP1, PC, PDK3

Column: sciadv.adf3120_sm.pdf-45-ISCA1
Caption: Supplementary Materials and MethodsFigs. S1 to S5Tables S1 to S23References  Click here for additional data file
Genes (48): COXFA4, ISCU, LDHA, LDHB, LRPPRC, MAOB, MDH1, MDH2, MFN2, MGST3, MPC1, MRPL11, MRPL15, MRPL34, MRPL35, MRPS11, MRPS12, MRPS15, MRPS22, MRPS30, MTRF1, MTRR, MTX2, NDUFA1, NDUFA2, NDUFA3, NDUFA5, NDUFA6, NDUFA7, NDUFA8, NDUFA9, NDUFAB1, NDUFB1, NDUFB2, NDUFB3, NDUFB4, NDUFB5, NDUFB6, NDUFB7, NDUFB8, NDUFC1, NDUFC2, NDUFS1, NDUFS2, NDUFS3, NDUFS4, NDUFS6, NDUFS7

Column: sciadv.adf3120_sm.pdf-45-MIS18BP1
Caption: Supplementary Materials and MethodsFigs. S1 to S5Tables S1 to S23References  Click here for additional data file
Genes (45): APOBEC3C, ARPC1B, BST2, BTN3A2, CARD16, CCND2, CD82, CDK2AP2, CHST12, CSNK2B, CTSC, DAPK2, DAXX, DUSP4, ECH1, EEF1G, ETFB, GIMAP1, GNLY, GSDMD, HCST, HLA-DPA1, IFI6, IL4R, ITGA1, JAML, MLEC, MTG1, MYO1F, NLRC3, ORAI3, PCID2, PDIA4, PDIA6, PTPN6, PTTG1, PYCARD, RAB27A, RBM4, SLAMF1, TBC1D10C, TRAF3IP3, TSG101, VAMP5, YPEL2

Column: sciadv.adf3120_sm.pdf-46-PFKFB1
Caption: Supplementary Materials and MethodsFigs. S1 to S5Tables S1 to S23References  Click here for additional data file
Genes (48): PFKP, PGAM1, PGAM2, PGK1, PGLS, PGM2, PHKA2, PKM, PKP2, PLOD1, PLOD2, PMM2, POLR3K, PPFIA4, PPIA, PPP2CB, PRPS1, PSMC4, PYGB, PYGL, QSOX1, RARS1, RBCK1, RPE, RRAGD, SAP30, SDC1, SDC2, SDC3, SDHC, SLC16A3, SLC25A10, SLC25A13, SLC35A3, SLC37A4, SOD1, SOX9, SPAG4, SRD5A3, STC1, STC2, STMN1, TALDO1, TFF3, TGFA, TGFBI, TKTL1, TPBG

Column: sciadv.adf3120_sm.pdf-46-NDUFS8
Caption: Supplementary Materials and MethodsFigs. S1 to S5Tables S1 to S23References  Click here for additional data file
Genes (48): NDUFV1, NDUFV2, NNT, NQO2, OAT, OGDH, OPA1, OXA1L, PDHA1, PDHB, PDHX, PDK4, PDP1, PHB2, PHYH, PMPCA, POLR2F, POR, PRDX3, RETSAT, RHOT1, RHOT2, SDHA, SDHB, SDHC, SDHD, SLC25A11, SLC25A12, SLC25A20, SLC25A3, SLC25A4, SLC25A5, SLC25A6, SUCLA2, SUCLG1, SUPV3L1, SURF1, TCIRG1, TIMM10, TIMM13, TIMM17A, TIMM50, TIMM8B, TIMM9, TOMM22, TOMM70, UQCR10, UQCR11

Column: sciadv.adf3120_sm.pdf-46-TSPAN14
Caption: Supplementary Materials and MethodsFigs. S1 to S5Tables S1 to S23References  Click here for additional data file
Genes (47): ACAA2, AKNA, APEH, APOBEC3G, ARL6IP1, ASF1A, BACC1, C12orf75, CALCOCO2, CAT, CCDC69, CCDC85B, CCL5, CCPG1, CD3G, CDC25B, CST7, CTNNB1, DNPH1, EIF4A1, FIBP, FKBP1A, GIMAP6, GLO1, GRINA, HMGN3, ISG15, KLRB1, LCP2, LMO4, LSM2, MANF, MGAT1, MOB3A, NUDT5, PLAAT3, POLR3GL, SIT1, SLFN5, STXBP2, SUSD3, TADA3, TAP1, THEMIS, TMEM14A, TNFRSF1B, XAB2

Column: sciadv.adf3120_sm.pdf-47-TPI1
Caption: Supplementary Materials and MethodsFigs. S1 to S5Tables S1 to S23References  Click here for additional data file
Genes (8): TPST1, TXN, UGP2, VCAN, VEGFA, VLDLR, XYLT2, ZNF292

Column: sciadv.adf3120_sm.pdf-47-UQCRB
Caption: Supplementary Materials and MethodsFigs. S1 to S5Tables S1 to S23References  Click here for additional data file
Genes (8): UQCRC1, UQCRC2, UQCRFS1, UQCRH, UQCRQ, VDAC1, VDAC2, VDAC3

Column: sciadv.adf3120_sm.pdf-47-EIF4EBP1
Caption: Supplementary Materials and MethodsFigs. S1 to S5Tables S1 to S23References  Click here for additional data file
Genes (48): ABTB1, ACO2, AIP, ARL3, ARRDC1, C22orf39, CALM3, CAPN1, CCM2, CCS, CD63, CRIP1, CUEDC2, DYNLL1, EFHD2, FAAP20, GRAP2, GSTO1, HADHB, HM13, HOPX, HSBP1, IFI35, IL16, ILK, ITGAL, ITGB1, LBH, LPCAT4, LYST, MAP4K1, MRFAP1L1, MT1F, NME2, OXNAD1, PDHB, PIN4, PRDX3, RASAL3, RBPJ, SAMSN1, SDHA, SKA2, SNAP23, SYNGR2, TMEM204, UCP2, ZGPAT
